Paper: PMC8474405 (part 7 of 11)
Gene lists read by software from the paper's tables and supplementary files (Rummagene). Names were converted to human gene symbols, whatever the organism studied; row order is not kept.

Column: mmc4.xlsx-T8-Gene_refGene
Caption: Patient SCLC 1 Annotated Mutations by Sample
Genes (970): ZNF34, SLC16A12, C5orf22, TEX50, ADGB, KIF27, INTS6L, CCDC102B, SLC9A2, M1AP, HPX, PCDHB15, HP1BP3, ANO7, PRSS56, KIAA0825, FGD1, TLK1, CDK5RAP1, OTOGL, SLC9A3, MDGA2, KCNG1, NR1H3, DMGDH, YAF2, AHNAK, GAS1, CSH1, OR2L8, SEC16B, TAOK1, FAM171B, LRFN5, SRD5A3, NSD2, KRT82, CFAP61, RGPD4, EMILIN2, DCAF8, FMR1, HDAC6, SEMA5A, TAOK2, EPHA3, PLD1, SLC24A4, PAPOLA, LRTM3, TOM1, TMPRSS11F, USP48, DMD, FUNDC2, KDM4D, GPRC5C, NYAP2, TNIK, DEFB118, LPIN1, PHLDB3, DNMT3A, HIVEP2, PSMF1, FOXK1, HAND2, IGSF3, COL6A5, HUWE1, A2ML1, TECRL, PEG3, SEC61A2, OR13C8, BBS7, LYLDT1, PRTG, H4C12, STXBP5, DIPK1C, DCAF8L1, SPATA31A1, PNMA2, PRDM14, ST6GALNAC5, TRH, COL1A2, FMN2, FCRLA, COL4A4, PDE4DIP, HHAT, SASH1, ZNF341, GBE1, BCOR, EXT2, UNC13B, AGXT, EFHC2, NRAP, GAB1, PCDH15, KIAA1755, NECTIN1, CXCL5, GBP7, ACTR5, RYR2, KCNC2, KIF5A, NPIPB15, EDA2R, MAGEH1, ATRX, PEG10, PCDHA4, LTBP4, PNPLA5, KHDRBS1, MFRP, NPY5R, SAMD9, CDH9, LCN1, RELN, SLC6A19, NLRP7, GYG2, PLXNB2, F13B, NOS1, HSPB8, PRRC2B, HOXC4, CCDC150, TRIM26, CPNE8, CCDC7, NRXN2, SCEL, NPC1L1, ALDH6A1, CAMKK1, MAP3K15, ROR2, CACNA1H, NHSL2, SHROOM4, ZNF331, RP1L1, DNAJB6, ADAP1, DCANP1, SLC25A3, CHCT1, DCC, TASL, TUBB2A, TPSAB1, GLB1L2, FGD6, PCDHB4, AMER1, PTK6, SLC4A4, GZMH, RPS6KA1, PCDH7, FCER1A, C6, PTPRO, SURF2, CRYGB, ZPLD1, TMEM47, PTP4A1, CACNA1E, LONP1, SYNE3, KSR1, ZNF382, ZFYVE28, MACO1, ZNF446, SAMHD1, GPATCH2, CHD6, FAM81B, HYDIN, EGFLAM, ALPK1, MDN1, KIF26A, KRT86, COL21A1, ACTA1, KCNA1, DPEP3, ABCF2, MUC12, TTLL11, TEX15, HTR4, SAP130, KIAA1549L, GABRE, CALR3, TOX2, PCDH11X, ERC1, MPO, KCNH8, ATPAF1, CCDC47, MUC17, PKHD1L1, TRIM49C, PGK1, SDK1, SLC8A3, IL17RA, USP29, TDG, NDUFS2, PRKD1, MTCL3, DDX5, CRNN, ADGRA2, CACNA1D, GRIPAP1, UNC79, NPL, OR5M8, PCDH12, OR2M7, OR2M3, PRRT4, PXDNL, MOCS1, TPSG1, CCL1, MOG, SPIRE1, KCNA2, HCRTR1, ZNF347, AKR1C4, LAMP2, ANKRD6, DNAAF11, F9, HPS3, ZNF536, THOP1, PLXNA4, WLS, TNFAIP3, MBTPS2, ALDH9A1, SIGLEC5, CSMD3, RIMS4, NEB, TMEM132D, SLCO4A1, FGD5, TMEM268, TRPV5, ADAMTS19, OPRPN, USH2A, SLC7A3, APLNR, PCDHB9, SEC16A, MTMR1, FAM135B, SYCP2L, NLRP6, DRD5, NCAM1, MYBBP1A, TOX3, GRIA2, PCDHA10, CCL25, NPAP1, AACS, MAGI3, TNFAIP6, NLRP5, TWNK, DEFB131A, LENG8, VPS8, MASP1, ILRUN, PPP2R2C, UTP6, EMD, WIZ, CGB5, LALBA, PTPRZ1, RIPPLY2, AHNAK2, KHDC1, PCDHB3, CD19, MGST2, COL9A1, RTN4, TCN1, STK10, CD99L2, GLP2R, DYNC2H1, TLR7, CEACAM7, PREX1, ACTN1, CYP11B2, LIN28B, TRAM1, ARHGAP40, PSG8, SIRPG, PANX1, ZNF579, TBX18, SLC19A2, COL27A1, LUZP1, FLNA, CPS1, AHDC1, MS4A4A, FANCB, METTL13, LRP1, SYNCRIP, HACE1, MORF4L2, BPIFB4, TSGA10, LGMN, KIF7, ADCY4, PPP1R1A, PDCD4, NLRP2, KCNH7, MAGI1, EEF1A1, CARM1, ATF7IP2, QKI, SALL1, DAAM1, HOXB8, POLD1, PRR23B, IL36G, SLC27A4, RAP1GAP, TSBP1, PEX6, KAZN, TTC7A, SPATA33, ADI1, EEIG1, ZCCHC12, HOXA3, IGSF21, CEP85L, RTL3, MACROH2A1, PDE4A, CELA2B, KIRREL3, HSP90B1, DENND2A, TENT4A, PLXNA3, SPATA16, KRTAP10-7, AAK1, CCNG2, MAMLD1, FRG2, PPARD, RPS6KA2, CENPB, CFAP99, OR5AC2, PPP1R18, ZNF611, PTPN13, OBSCN, SLCO5A1, ASB18, MYH10, RNASET2, CBY2, SLC4A3, LRBA, CNBD2, COL18A1, TENM1, AQP12B, C8orf34, GOLGA6L2, ABCA13, GPR161, NEXMIF, MUC5B, GDAP2, ZFR2, EDEM3, LRP1B, VASH2, GDA, ZAN, GLT6D1, RET, TIMCC, RASGRP2, TFPT, ZFP92, CAPN15, APOB, SEC14L2, GPR55, TAF1, NFASC, LRPPRC, FOXR2, RALGAPA2, FNDC5, ITGA4, KIAA0319, SLC2A3, SPATA31D1, TCAF2, TARS1, MYH8, ZMYND8, PLXNA2, KIFAP3, SENP1, MMP3, SLC46A3, STAG2, CATSPERD, GRIK3, RIPPLY1, CNGA3, WDR27, ANO3, TMEM132E, GIPC2, PKD1L2, PAPPA2, ATOSA, FOXD3, ANKRD36C, GAL3ST3, SMPD4, MAGED1, R3HDML, SLC22A15, FGL2, ZC3H12B, OR51E1, ADAM19, ANKAR, TMPRSS9, COL25A1, ZFPM2, NT5C1A, DRD3, DCSTAMP, GGNBP2, ADAM18, GLB1L, OPRM1, ANKRD60, ARRDC1, SASH3, MUC16, GRAMD1C, ZMYM3, PAM, UNC5D, CHST15, USP32, TPBGL, ECSCR, FLT3, SLC30A5, HGFAC, STAT1, HSP90AA1, SP110, PDK1, TMEM200A, CNNM4, NOL11, NBPF6, SIMC1, ROPN1L, HHLA1, DAGLA, KNL1, TCF24, GCFC2, ARHGEF4, SGSM2, TRHDE, GAREM2, CD276, CCDC180, CHIC2, MAFK, PRMT2IP, SPATA22, MRPL10, COL22A1, CNTNAP3B, ZMYND11, TEP1, WT1, DNA2, HTR1D, TMEM255A, ADAMTS20, PHF8, LY9, CEP128, FLG, MXRA5, TMEM145, LCORL, PIP4P2, DYNC1I1, SLC44A2, FAM133A, ZBTB20, PKNOX2, TCF4, USP8, STAB2, AKAP13, C8orf48, IWS1, CCAR1, TBC1D8B, CCDC39, BNC2, ATP6V1G3, RMI1, ADGRV1, IHH, DCAF4L2, ATG2A, ARMC6, NEUROD4, FBXO40, DGKG, MALRD1, PHEX, DOCK9, RBFOX1, SPEF2, SLC35F3, SNTG2, RTL5, FGB, VWA7, CCDC181, CORIN, UTP18, EPX, PRIMA1, FBXO21, AKAP4, NAGK, RERGL, ATP13A1, LINGO2, PITPNC1, ASNS, COL6A2, TPTE2, SUPT6H, MAGEC1, HAMP, RGN, ABTB1, SEMA4C, DOK2, HOXB1, ZNF398, ANKRD31, OVOL1, ZNRF3, SLC5A5, LONRF3, DST, OPCML, CCDC136, RIF1, MVB12A, OR2M2, SLC39A8, OR1C1, RORB, FSIP2, GPRC6A, TRDMT1, COL4A5, IPO13, ARID4A, WDR45, NOC4L, TCF15, ZC3H13, KALRN, PIKFYVE, DAB2IP, NRXN3, CDH16, KIRREL2, TYW1B, ARMC8, LRRK2, OR5A1, TP53, VPS16, CWH43, ANKK1, SYT8, LCP1, PLXNB3, LIPI, TPSB2, PCDHGA3, FUT6, CNGA1, ACAD11, TRAPPC12, MACF1, SPATA18, OR14C36, WDFY3, DSC3, AQR, ARX, SLC9A4, SPATA2L, SLITRK2, CIT, PRSS23, PRR12, ITIH6, VAV1, SLC25A31, MAN2B1, ITPR3, ZSCAN18, ABLIM2, ABLIM1, SH3KBP1, TRMT2B, ZNF317, F13A1, SATB2, CHST10, RBAK, MED12L, TBCK, PLEKHG3, GDNF, CEP43, OR6Q1, UBE2D1, NETO1, SLC9C2, ATP6V1E2, CAD, KLHL1, ADCY8, GPC5, TENM3, GUCA1C, CYBA, H2BW1, TCEAL6, TG, ACIN1, GSTA2, NECTIN3, LHCGR, NKAIN2, MUC19, SORBS1, MAGI2, ZNF521, SBNO1, FLRT2, NPIPA1, OPHN1, CWF19L2, LRCH3, RAVER1, KY, SYNE1, VIPAS39, HCN1, TMEM215, TTLL10, FCGBP, XIAP, RPS6KA4, FLNC, B3GALT5, L1CAM, STAT5A, ADGRD1, ALPK2, GPSM1, UBXN7, OR11L1, PRPF40B, MYBPC3, ARHGAP36, ATP8B4, SLC35D3, CATSPER1, FAM9A, SART1, KDM7A, TOP3B, FAM186A, BHLHE41, CA13, LHX6, CDK5RAP3, SNAP91, AHCY, PDE8B, AMER2, GIMAP4, LYST, MBD5, SALL3, DNAH8, ERC2, LGR5, NBPF26, RLF, OR4A15, ASPNAT, PRRX1, STAT5B, GNAO1, ABCB11, ZNF449, MKNK2, MAGEE2, DYSF, POP1, CACNA1F, ZIC2, TTK, STK16, KCNH5, ABCB1, LILRA2, MASTL, SLCO1B1, SIM2, RAB4B, OR2C3, OR10A2, PRB3, ZNF585B, KAT6A, SLCO2B1, DDX28, CES1, ME1, FGGY, SUV39H1, IFI30, SLC9A6, EPHA7, EMSY, TNR, HERC2, BRCA2, ZIC4, SSBP2, PCDH18, ZNF470, ARHGEF9, GALNTL6, ALDH5A1, TENM2, PEX13, NKX2-4, PCDHB13, OPN1LW, ZSCAN5A, MRGPRE, CDH19, HPS6, PCDHB10, ZMIZ1, ANK2, GLS, AKT1S1, PANK4, LIPM, MAST4, TTN, ZDBF2, JMJD1C, AOPEP, SHISA3, UGT2A3, ASIC5, SYTL1, HCN3, EML6, NCKAP5L, LYNX1, FBXO5, PCBP3, BRINP3, PEX11G, TAAR2, SUSD3, KRTAP23-1, RNF212B, CMYA5, PIP5K1C, ARHGAP32, CNTNAP5, FGF6, PTGER3, CRELD2, TSPAN12, KIAA2013, SNIP1, TTBK2, HEPHL1, ADCY3, DDX11, CDH23, IL10RA, APPBP2, PCDHA2, PKHD1, UHRF1, CREBBP, NXPE4, KIR2DS4, NUTM2B, LCN6, OR4D10, ERBIN, SPTA1, NPIPB9, KIFBP, SYMPK, TNN, MED12, DRD1, DNAH14, IL1RAPL1, SLC23A2, OR6C75, USP45, VIT, ARHGAP42, PKD1L3, OR1G1, ABCG2, PTRH1, NHS, KIF11, CAMK2G, ATL2, FARS2, HTR3A, INSL3, NR0B1, GTF2IRD1, KIF21B, NLRP8, CNTN4, PLA2G2F, NLRP3, MAP3K7CL, FRMPD1, MCF2, AGRN, OTOF, PADI1, SPIN2B, OR8A1, CA10, WDR13, ECM2, PLA2G4A, DYNC1H1, LMAN1L, FBLN2, CSMD1, SAFB, GATA2, NEK10, ECT2, PTEN, PABPC3, ACSL6, ARFGEF1, PARPBP, ANKRD30B, UBQLN2, CTNNA2, COL6A6, CBL, DOP1B, ULK2, TRPM2, ATP2B2, SI, NTRK2, GRIK4, CSMD2, GREB1L, NFKBIE, FBN2, SDK2, KCNAB1, VCX3A, MSI2, SPATA13, LOXHD1, ASH1L, FBXO42, ZNF362, ITGA8, LRRC4, PBOV1, NKX6-1, PDE2A, ESPN, FOXR1, NEK5, EFCAB8, TRO, PRKCZ, OR4X1

Column: mmc4.xlsx-T9-Gene_refGene
Caption: Patient SCLC 1 Annotated Mutations by Sample
Genes (944): RTN4, RP1L1, TMEM47, CGB5, SLC27A4, ZNF579, SLC9A4, PKNOX2, IHH, CATSPERD, HPS6, OR2M7, CDH9, ALDH6A1, ATRX, SPATA2L, TCAF2, CBL, PRTG, TRPM2, DYSF, CMYA5, DEFB131A, LILRB3, PIP4P2, OBSCN, TNR, UTP6, HERC2, SLC8A3, ARHGAP32, CORIN, PLXNA3, VASH2, CHD1L, CCAR1, LARGE1, TYW1B, GPSM1, DOP1B, VAV1, SLC22A15, SEC14L2, FGD5, CNNM4, HTR2A, RNF212B, PKHD1, CAMK2G, FOXR2, TNN, RTL5, MVB12A, TARS1, SH3KBP1, FLNA, DOCK9, AHCY, ADAM18, ASIC5, SYCP2L, NPC1L1, RGPD4, ZC3H12B, MAGED1, KDM7A, TNIK, FNDC5, PTPRO, SLC44A2, MMP3, LONRF3, ZNF34, SPTA1, F13B, RTL3, MASTL, WT1, STAT5B, ZMYM3, MUC16, ARHGEF4, PCDHGA3, ADAMTS20, ZNF331, PRR12, CDH23, IL1RAPL1, KIAA0825, PEX11G, EFCAB8, LRBA, MAGEC1, SLC6A19, PRSS56, CSH1, CACNA1F, CBY2, CCL1, VWA7, MUC17, TDG, TRPV5, A2ML1, TSGA10, SNAP91, KIFAP3, PKD1L3, SLC16A12, RLF, SLC2A3, PDE2A, AKAP13, PRDM14, RAP1GAP, GAREM2, SEMA4C, APOB, CAMKK1, ARMC8, TFIP11, USP32, DOK2, CYBA, COL22A1, NETO1, KCNA1, ANKRD30B, OR2M3, NKAIN2, GOLGA6L2, THOP1, HP1BP3, HAMP, METTL13, PRSS37, CNGA1, TMEM255A, CD99L2, GAS1, SRD5A3, APH1B, COL9A1, MBTPS2, OR6C75, TMEM145, HCRTR1, KCNC2, KIAA1549L, PCDH7, ERC1, DEFB118, CPNE8, ARFGEF1, EPHA3, ADI1, GIPC2, DYNC1I1, GLP2R, NT5C1A, CNBD2, FANCB, DAGLA, ROPN1L, SPATA31D1, ATF7IP2, EXT2, NCKAP5L, TCEAL6, PPP1R18, AQR, NECTIN1, MEFV, ZNF449, COL21A1, AQP12B, INSL3, CA10, KRT82, OR1C1, TENM1, POP1, GDNF, CDH16, SENP1, NBPF26, SEMA5A, ADCY3, PITPNC1, CNTNAP3B, PLXNA2, PCDH18, GRIK3, PCBP3, TRAPPC12, L1CAM, PGK1, TFPT, GABRE, TMPRSS9, CCDC180, SYT8, MFRP, NFKBIE, IWS1, FUT6, ADAM19, AKAP4, ITGA8, C8orf48, FGL2, ITPR3, OR4A15, ANKAR, FGD1, RYR2, GRAMD1C, SPIRE1, COL6A2, TMEM268, SLC9A6, ASPNAT, BBS7, ALPK1, DNAH8, TRO, ABTB1, MCF2, MYH8, GPR55, COL1A2, KCNH7, SORBS1, EMD, STAG2, CACNA1E, SAP130, FBXO40, CRYGB, PRIMA1, SIM2, PCDH11X, FBXO21, LIPI, TEP1, CACNA1D, ZFPM2, MAP3K7CL, GYG2, STAB2, CGREF1, OR14C36, PDCD4, PLD1, USH2A, MUC5B, NPAP1, FUNDC2, KAZN, MTMR1, PRRT4, LMO7, TENM3, PARPBP, ME1, KRT86, CES1, KRTAP9-7, SDK2, NEK10, DMGDH, FCRLA, WDFY3, MASP1, ARHGAP42, SUSD3, MRPL10, DCAF8, KIF5A, EGFLAM, TRPC4, KIFBP, SLCO4A1, PKHD1L1, ZSCAN18, CNTNAP5, CCL25, CAD, TLR7, MAP3K15, ATP8B4, SYNCRIP, PABPC3, PRRC2B, DDX28, TPSG1, IFI30, TTLL10, KCNH8, TMEM200A, SNIP1, LGR5, ARMC6, MPO, BICD2, PLXNB3, NOL11, HSP90B1, FGGY, ASB18, SUPT6H, RELN, MYBPC3, ARRDC1, SYNE3, PAPPA2, OR11L1, DYNC1H1, BCOR, PAPOLA, PRPF40B, COL6A6, PRKD1, TLK1, NLRP7, GPATCH2, SYMPK, NEB, TBCK, GLB1L2, TNFAIP3, MRGPRE, HTR4, TMEM132D, PDE8B, SLC9A2, LRTM3, ARHGAP40, DST, OR8A1, NPIPA1, EEIG1, LRRK2, OR4C3, SMPD4, FGF6, PPP2R2C, DCANP1, ZNF341, NLRP3, SDK1, RIMS4, ATOSA, GGT1, GPRC6A, NECTIN3, IL10RA, COL27A1, LCN1, ERC2, IL17RA, C6, AKT1S1, HYDIN, CWH43, MAMLD1, BRINP3, OR4X1, FAM9A, COL6A5, ABCB11, PLXNB2, LY9, MAGI2, PANX1, ARHGEF9, WDR45, ALDH9A1, ZPLD1, TUBB2A, NAGK, NR0B1, SLC25A3, KIAA1755, PCDHB9, DCAF4L2, HSPB8, TIMCC, SIGLEC5, AGRN, HHLA1, EML6, CIT, CCDC47, RIPPLY1, POLD1, PTK6, ACIN1, FLNC, ANO7, KIAA0319, GRIPAP1, TWNK, GLT6D1, PTP4A1, LCN6, CCDC7, CNGA3, SLC9A3, SLC46A3, KIF26A, GALNTL6, RET, NSD2, OPCML, HCN1, OR1G1, MACROH2A1, FAM171B, ABCG2, ACTR5, PRKCZ, COL4A5, ATP2B2, ZNF611, DRD5, KIF21B, PNMA2, GRIK4, LHCGR, ECM2, TECRL, FMN2, FOXK1, KDM4D, SLC4A3, RPS6KA1, XIAP, GDA, OR51E1, CD7, LRRC4, F9, FBN2, HTR3A, ZMYND8, FAM133A, OR2M2, AACS, TAOK1, OR10A2, IPO13, HAND2, ST6GALNAC5, PPARD, CCDC102B, MAFK, LTBP4, H4C12, TMEM132E, EFHC2, TRAM1, HES2, GDAP2, OR4D10, SYNE1, SAMD9, NPIPB9, TTBK2, TRHDE, SLCO5A1, OR2L8, TOM1, CDH19, GOLGA8H, SLC4A4, PCDH12, TASL, HIVEP2, TENT4A, ZFP92, GAB1, MYH10, JMJD1C, NPY5R, KHDC1, EDA2R, CEP128, SNTG2, PHF8, MDGA2, DMD, WIZ, GSTA2, LONP1, PRSS23, PLXNA4, APPBP2, LOXHD1, NLRP8, ZNF362, GNAO1, SAFB, PTGER3, TEX50, DNMT3A, TCF15, TBX18, AHNAK2, GATA2, KIRREL2, HUWE1, ZFYVE28, KAT6A, ASNS, NBPF6, MBD5, MACF1, PHLDB3, PEG10, TMEM215, TPSB2, UNC5D, CSPG4, ADGRD1, LYNX1, VCX3A, PHEX, RGN, ACTA1, ITGA4, UBE2D1, PCDHB10, SIRPG, ANK2, PRB3, SURF2, GAL3ST3, CEP85L, PCDHB4, SCEL, RPS6KA4, ADAP1, SASH1, TCF24, CEACAM7, PRMT2IP, MED12, FOXD4L6, SPATA33, TOP3B, DGKG, ZNRF3, SHROOM4, SAMHD1, WDR13, SUV39H1, CSMD3, RBAK, IGSF3, TCN1, FOXR1, NYAP2, FCGBP, ZNF347, STAT1, CDK5RAP1, GPRC5C, TTN, TSBP1, BPIFB4, C5orf22, MGST2, NRXN2, MAGEH1, GCFC2, UHRF1, SEC16A, SART1, RERGL, SLCO2B1, B3GALT5, UGT2A3, ADCY4, ADAMTS19, PNPLA5, CCDC150, ATP6V1E2, CREBBP, ABCB1, SPEF2, PTEN, PIKFYVE, KIRREL3, SLCO1B1, PCDHA4, TNFAIP6, OPRPN, GRIA2, TTK, FAM186A, VIT, GLS, AKR1C4, ZIC2, DAB2IP, ZNF521, SPIN2B, FBLN2, LRFN5, C8orf34, CXCL5, RNASET2, OR2C3, KHDRBS1, CCDC181, ARX, LRP1, TOX2, R3HDML, LUZP1, NEUROD4, KY, ALDH5A1, MOCS1, NOS1, SP110, DRD1, KIF7, USP29, ZNF585B, PRR23B, CNTN4, SALL1, KLHL1, SLC30A5, OR5A1, EPHA7, DENND2A, RMI1, LYST, LIN28B, LYLDT1, PCDHB13, PADI1, UBXN7, ZBTB20, NEXMIF, KCNH5, SLC35D3, FAM135B, GTF2IRD1, INTS6L, SSBP2, PREX1, OR5AC2, APLNR, PCDHA10, PROP1, KIAA2013, RALGAPA2, ANKRD31, RIPPLY2, PPP1R1A, LILRA2, LGMN, ANKRD6, UNC13C, OPHN1, DUSP2, PANK4, RIF1, ABCA13, SLC9C2, ACSL6, CHST10, EMILIN2, STK10, SLC39A8, OR6Q1, NTRK2, PSMF1, ILRUN, FMNL2, NRAP, MXRA5, FLG, CPXM2, ZMIZ1, ATP13A1, HHAT, FCER1A, CTNNA2, SI, TMPRSS11F, ZFR2, TCF4, DIPK1C, CFAP99, ZNF536, NFASC, CSMD2, LRCH3, TRMT2B, PLA2G2F, CACNA1H, HCN3, CFAP61, ERBIN, UNC13B, DNAJB6, FARS2, BRCA2, DNAH14, CRNN, HOXB1, ESPN, CALR3, CELA2B, DSC3, ATP6V1G3, LAMP2, ACTN1, DCSTAMP, NKX6-1, FMR1, KCNB2, ZAN, MAGEE2, CSMD1, PEG3, MS4A4A, PEX13, GBE1, PAM, FOXD3, SLC5A5, NKX2-4, ABCF2, LHX6, ZNF382, FRMPD1, ZNF470, AGXT, MALRD1, PCDH15, CATSPER1, TOX3, CHCT1, SBNO1, TPBGL, MAGI3, DNA2, MOG, RORB, TTC7A, ABLIM2, SLC23A2, ZMYND11, ANO3, LCP1, PRRX1, MACO1, GBP7, IL36G, HSP90AA1, ATL2, CEL, SFTPA2, OTOGL, NHS, ZIC4, DCAF8L1, MAST4, F13A1, FLT3, ECSCR, DDX11, TAOK2, CD19, GUCA1C, DAAM1, CCDC136, ZNF317, DPEP3, MUC19, FGB, EEF1A1, MED12L, PDE4DIP, HOXA3, ZCCHC12, KRTAP23-1, SPATA22, ECT2, PTPRZ1, GZMH, LALBA, ALPK2, ADGRA2, LIPM, OR52B6, SLC7A3, BNC2, DNAAF11, TSPAN12, EDEM3, ZSCAN5A, KSR1, ADGRV1, MTCL3, DDX5, LMAN1L, BHLHE41, SALL3, CA13, SLC35F3, SEC16B, PXDNL, ACAD11, ATPAF1, UNC79, SGSM2, OVOL1, MKNK2, KIR2DS4, COL25A1, OR5M8, TENM2, ZC3H13, MAGI1, FSIP2, KCNG1, UBQLN2, NLRP2, VIPAS39, USP45, ITIH6, NDUFS2, H2BW1, CHD6, AMER1, SPATA16, FRG2, QKI, STXBP5, OTOF, NHSL2, HPX, SHISA3, LRPPRC, AMER2, TBC1D8B, KRTAP10-7, EMSY, AHDC1, PCDHA2, COL18A1, KCNA2, RASGRP2, CYP11B2, ZDBF2, SPATA18, ANKRD36C, CD276, KALRN, CCDC39, AHNAK, SLITRK2, NLRP5, ANKRD60, LINGO2, ARID4A, NPL, SLC24A4, SEC61A2, TPTE2, AAK1, NUTM2B, TAF1, KCNAB1, GPR161, EPX, MORF4L2, YAF2, PKD1L2, TPSAB1, LRP1B, PLA2G4A, MAN2B1, CPS1, CHIC2, IGSF21, PCDHB15, TRIM49C, HPS3, CAPN15, WLS, CCNG2, TRIM26, POMT1, OPN1LW, MYBBP1A, SLC25A31, LPIN1, VPS16, PIP5K1C, HGFAC, C19orf67, CDC42EP1, FRG2B, FBXO42, ZNF234, TRDMT1, OR13C8, PTPN13, SASH3, ULK2, HOXB8, LCORL, TAAR2, NPIPB5, ATG2A, NOC4L, GIMAP4, CARM1, CRELD2, PSG8, CDK5RAP3, TP53, HDAC6, GPC5, COL4A4, FLRT2, USP48, PBOV1, DRD3, RAB4B, TRH, SPATA13, PDE4A, PDK1, NLRP6, NRXN3

Column: mmc4.xlsx-T10-Gene_refGene
Caption: Patient SCLC 1 Annotated Mutations by Sample
Genes (920): UTP6, ZMIZ1, TNN, MBTPS2, LALBA, ZDBF2, KIAA2013, OR5M8, MUC5B, FGF6, KHDC1, NPIPA1, SSBP2, OR13C8, RNASET2, TASL, EMD, BNC2, EEF1A1, PKD1L2, BPIFB4, SLC30A5, TUBB2A, CDH16, HHAT, ABCG2, MAFK, CPNE8, PCDH12, EGFLAM, MRGPRE, CAPN15, GDNF, OVOL1, PCDH15, TWNK, SALL1, AGRN, HTR4, MACO1, LRP1B, GRIA2, CPS1, ALPK2, FGD5, DYSF, AMER1, PKD1L3, RNF212B, TENT4B, PCBP3, FGD1, RIPPLY1, NDUFS2, FSIP2, PDZD2, USP29, PKNOX2, ZPLD1, OR4X1, STAB2, PPARD, CACNA1E, DPEP3, HPS3, ZNF317, DDX11, TENT4A, TMEM47, AHDC1, CEACAM7, OR1G1, SASH3, NSD2, CACNA1F, PIP4P2, F9, LYNX1, SORBS1, HOXB8, GPRC6A, IFI30, SDK1, LGMN, NKX2-4, FGGY, SIGLEC5, ITIH6, ARFGEF1, OR4C3, GLP2R, LYST, ANO7, CFAP99, OR4D10, SDK2, ANKRD31, GPC5, ZNF521, RAP1GAP, WDR13, SEC16A, MST1, SPEF2, TENM3, HSP90AA1, PAPPA2, CBY2, PCDH11X, ROS1, OPRPN, OR6C75, SHISA3, DAAM1, PAM, TMEM145, NPL, CNBD2, CES1, ZFPM2, ZNF341, KIF3A, TMEM255A, TMEM132D, MAST4, SPATA18, RGPD4, EML6, HOXB1, ADAMTS20, ATPAF1, HCN3, SPATA2L, DRD1, DNA2, TRAM1, SPATA31D1, MAGI1, HOXA3, GPRC5C, TFPT, CXCL5, ZNF34, FGB, CYP11B2, PIKFYVE, ABCA13, IPO13, LIN28B, PRB3, LONRF3, UBXN7, FOXD3, TSPAN12, AACS, ARHGEF9, DMD, PCDHB15, PEX13, KCNH8, DAGLA, OR2M2, C5orf22, AKAP4, USH2A, MUC16, KLHL1, SEC16B, EFHC2, PABPC3, NPIPB9, ZNF382, UBE2D1, HHLA1, FMR1, SYCP2L, MRPL10, CDK5RAP3, USP32, ME1, SAMHD1, CNGA1, CATSPERD, CCDC136, RALGAPA2, PRMT2IP, NFKBIE, PREX1, ULK2, MACROH2A1, GPR161, SNTG2, KIFBP, TOX2, RBAK, HUWE1, GOLGA6L4, PHEX, TPSG1, MAN2B1, TPSAB1, EMSY, USP45, PDCD4, OBSCN, PTPN13, IL1RAPL1, KCNAB1, ZFYVE28, CTNNA2, CWH43, SLC44A2, XIAP, LINGO2, MAGED1, OR11L1, NPIPB15, ASPNAT, NFASC, DIPK1C, HSPB8, ZC3H12B, ZNRF3, PRRT4, FCGBP, SLC25A31, ECM2, MUC19, PDE4DIP, COL4A4, CELA2B, ATG2A, TAOK2, OR14C36, KDM2B, PHF8, IWS1, FCER1A, OTOGL, DST, CCNG2, MYH10, TMEM132E, SLC25A3, SI, DYNC1H1, C8orf48, MEX3C, SURF2, ADCY4, MAGEE2, KIAA0319, CD19, VASH2, ZNF585B, PSMF1, PEG3, DAB2IP, MOG, TNIK, NPAP1, NEUROD4, LAMP2, PLXNA4, LRCH3, NEK10, DRD3, STAT5B, NKX6-1, PANK4, LRP1, EMILIN2, CSH1, ADGRD1, MAP3K7CL, LRTM3, PRDM14, UNC79, RPS6KA4, TSGA10, OR8A1, KRT86, DOCK9, SPATA33, SNAP91, FLRT2, TTBK2, PCDHB10, ALPP, ASNS, WLS, CNTN4, QKI, TBC1D8B, MVB12A, OR5A1, NPY5R, VPS16, ASB18, KCNH7, AAK1, GSTA2, ATP6V1E2, RELN, LMAN1L, F13A1, MDGA2, FBXO21, INTS6L, VIPAS39, TBX18, ZNF470, TOPAZ1, NETO1, HIVEP2, GNAO1, OR2C3, KRTAP23-1, ANO3, SP110, PNPLA5, COL9A1, KALRN, CFAP61, CDK5RAP1, OR51E1, SLC9A2, BCOR, PPP1R1A, UBQLN2, FAM171B, TECRL, ZAN, OR6Q1, MAP3K15, NR0B1, SLC4A4, CREBBP, CA13, RIPPLY2, TRMT2B, PPP1R18, LONP1, HCRTR1, PRTG, EDA2R, FGL2, NCKAP5L, PCDHA2, DCANP1, TRIM26, SLC35D3, ADAP1, KAZN, TEX50, NECTIN3, ANKRD60, ZSCAN18, ADGB, NOS1, ERBIN, SYT8, HSP90B1, SIRPG, WIZ, COL27A1, GPSM1, TCF24, OR2M3, PEX11G, SLC5A5, PRRX1, PLXNB2, ABLIM2, MAGI3, BRINP3, PKHD1, GABRE, SLC24A4, GBE1, DOP1B, SPTA1, CCDC181, CORIN, MASTL, LILRA2, DDX28, TRPC4, SUPT6H, MCF2, FBLN2, TMPRSS9, TSBP1, KY, ATP13A1, H2BW1, DOK2, ADAM18, ADAM19, ST6GALNAC5, MED12, MDN1, SENP1, PIP5K1C, INPP5A, RASGRP2, ACAD11, ABTB1, SAMD9, GATA2, VCX3A, WDFY3, CRNN, GDA, BBS7, PHLDB3, ZFP92, SPATA16, INSL3, TCEAL6, OR2M7, COL6A6, BHLHE41, DCAF8L1, MAGI2, AGXT, GYG2, ATRX, FLNC, KDM7A, DEFB131A, DNAAF11, HAMP, SLCO4A1, LOXHD1, ZSCAN5A, DYNC1I1, TBCK, PLXNA2, KDM4D, SGSM2, THOP1, PCDH7, TTN, SYNE1, TCN1, PADI1, EFCAB8, PAPOLA, KIRREL3, FAM133A, SMPD4, TRAPPC12, PLXNA3, ERC1, CNGA3, RAB4B, UNC13B, DMGDH, PSG8, SLC9A4, COL6A2, FNDC5, FBXO42, LMO7, ACTR5, TRDMT1, KIF7, LRPPRC, PXDNL, RUNX1T1, CA10, ZNF611, SLC9C2, CNTNAP3B, GOLGA6L2, HAND2, NYAP2, ZNF148, FANCB, SART1, OPN1LW, ZNF331, C6, ZCCHC12, ATP2B1, NOC4L, ARID1B, OR5AC2, PLA2G4A, C8orf34, NEB, AQP12B, IGSF21, SYMPK, SLC27A4, B3GALT5, CAD, HGFAC, KCNC2, AQR, LCN1, POP1, GRIPAP1, LRBA, TOP3B, NHSL2, RLF, LRRK2, FAM9A, NBPF6, CDH9, ZIC4, MAGEH1, STXBP5, MKNK2, ZNF536, PARPBP, ZFR2, DNAH8, PTK6, NLRP6, NUTM2B, NCAPG, PRKD1, TRHDE, HDAC6, COL25A1, KIRREL2, SAP130, TP53, ZMYND11, FUNDC2, TMEM268, TMPRSS11F, ANK2, SLC46A3, ARMC6, ALDH5A1, DNAH14, YAF2, IL17RA, CCDC150, ASIC5, COL22A1, GIMAP4, ARID4A, RIMS4, ATP2B2, TMEM215, PDK1, SLCO5A1, FRG2, DGKG, PBOV1, DNMT3A, MPO, CD276, ILRUN, IL24, TRPV5, SEC61A2, OPHN1, PCDHA10, MUC12, TCAF2, ATP8B4, CCDC7, SPIN2B, FAM135B, ANKAR, CCL1, FBXO40, AKAP13, PCDHGA3, MBD5, ITGA8, NRXN3, TTC7A, CRYGB, VPS8, CYBA, PRRC2B, PCDHB9, NLRP5, ECT2, PLD1, ZNF362, FARS2, RP1L1, SPATA22, CCDC39, SAFB, FBN2, COL4A5, GCFC2, RTL5, SLC4A3, GTF2IRD1, FMN2, LGR5, MTCL3, STAT1, CCL25, TRO, TLR7, LIPM, TAOK1, PCDHA4, LYLDT1, SLCO2B1, SLC2A3, AKT1S1, SNIP1, ECSCR, KIF5A, PTGER3, LHCGR, CHIC2, R3HDML, RTN4, ABLIM1, GPATCH2, CALR3, JMJD1C, GLT6D1, TEP1, VAV1, OTOF, TMEM200A, TARS1, ATP6V1G3, FLNA, MOCS1, LRFN5, LRRC4, LTBP4, NLRP8, ZIC2, SEMA4C, ADAMTS19, SH3KBP1, CAMK2G, ACSL6, VWA7, MORF4L2, OR2L8, SLC16A12, NLRP7, PCDH18, ANKRD6, FOXK1, GGNBP2, SLCO1B1, CIT, COL18A1, GAB1, TRPM2, APLNR, NKAIN2, CNNM4, ATF7IP2, PEG10, ADCY3, ERC2, METTL13, CCDC102B, MUC17, SCEL, HP1BP3, NAGK, GZMH, F13B, SYNE3, EXT2, USP48, PLA2G2F, STAG2, ZC3H13, AHCY, HYDIN, TTLL10, NLRP2, VIT, PRIMA1, TPBGL, OR1C1, PKN1, PRSS56, BRCA2, CSMD3, RIF1, ADI1, SUSD3, SHROOM4, MACF1, DACT2, PTPRO, PRR12, PTEN, SLC22A15, KIFAP3, GLS, ZNF347, PPP2R2C, GAL3ST3, MAMLD1, UNC5D, ANKRD30B, EDEM3, TTK, GALNTL6, RTL3, RPS6KA1, EPHA3, NLRP3, DDX5, CACNA1D, HERC2, UHRF1, CHD6, PCDHB3, NRXN2, TRIM49C, NEXMIF, OR10A2, TNR, ARHGEF4, TYW1B, DCAF4L2, DEFB118, WT1, APPBP2, SLC6A19, KAT6A, PCDHB13, ARX, LCP1, GUCA1C, MASP1, GAREM2, ALPK1, OR4A15, POLD1, CARM1, ROPN1L, SASH1, TPTE2, LCORL, SLC9A3, CATSPER1, PCDHB4, TOM1, DSC3, KCNH5, IGSF3, SEC14L2, IL36G, ZNF449, KIAA1549L, KCNA1, CACNA1H, TIMCC, H4C12, PRPF40B, UGT2A3, CNTNAP5, MTMR1, PGK1, A2ML1, GRAMD1C, CGB5, ABCB11, MYBPC3, COL6A5, FLG, FAM186A, DCAF8, HCN1, MALRD1, AMER2, CHCT1, CCDC180, ATOSA, KIF26A, DRD5, KIAA0825, KCNG1, ITGA4, PDE8B, HPS6, DENND2A, SPIRE1, AHNAK2, ABCB1, LIPI, SLC8A3, FRMPD1, GLB1L2, RMI1, ARHGAP40, NTRK2, PRKCZ, GAS1, NPC1L1, SIM2, PNMA2, ACTA1, SYNCRIP, WDR45, KIR2DS4, CD99L2, CDH23, RGN, NPIPB5, TCF4, COL21A1, ARHGAP32, MYH8, GIPC2, EPHA7, TCF15, PKHD1L1, TENM1, KIAA1755, PRR23B, CDH19, LY9, KSR1, STK10, MAGEC1, ESPN, ZBTB20, AKR1C4, FCRLA, SLC7A3, FOXR2, ADGRA2, TAF1, TAAR2, RORB, RERGL, SLC39A8, LPIN1, ANKRD36C, CCAR1, MGST2, AHNAK, PTP4A1, TNFAIP3, CHST10, CCDC47, LHX6, SLITRK2, CMYA5, FUT6, PITPNC1, ALDH9A1, KCNA2, CGREF1, ADGRV1, ITPR3, IHH, HPX, GPR55, CAMKK1, TNFAIP6, PDE4A, SLC9A6, SPATA31A1, TENM2, ARRDC1, FOXD4L6, DCSTAMP, SALL3, MXRA5, TLK1, MS4A4A, NHS, KRT82, ARMC8, FLT3, CEP85L, APOB, SCG3, NT5C1A, TRH, COL1A2, EEIG1, L1CAM, TOX3, SLC23A2, ACTN1, ACIN1, ATL2, DNAJB6, SRD5A3, GRIK3, PDE2A, GDAP2, ALDH6A1, CEP128, RET, KDM4C, GBP7, SEMA5A, SBNO1, SEMA4G, GRIK4, ZMYND8, KIF21B, PTPRZ1, RYR2, NRAP, MYBBP1A, LUZP1, MED12L, SUV39H1, NOL11, ZMYM3

Column: mmc4.xlsx-T11-Gene_refGene
Caption: Patient SCLC 1 Annotated Mutations by Sample
Genes (913): PAPPA2, CYGB, NKAIN2, TARS1, NECTIN3, NEB, SUSD3, TPSAB1, SPATA22, MACROH2A1, NCKAP5L, LINGO2, TOX3, CCDC102B, MOG, TMEM132E, EMSY, HOXB8, USP45, KRT86, GTF2IRD1, ZFYVE28, DIPK1C, SLCO5A1, SLC27A4, PCDH11X, DNAH14, CSMD3, FLNA, OR8A1, TRIM49C, ATP6V1E2, CRNN, GAL3ST3, PNPLA5, CAPN15, SLC9C2, ARHGAP32, TPBGL, SLC9A3, GOLGA6C, MUC5B, PCDHGA3, DNAAF11, PRR12, SPATA31D1, DAGLA, PLD1, COL6A2, ALPK1, CDH19, KIF21B, NUTM2B, ZNF585B, CGREF1, PANK4, MDGA2, TRH, PREX1, RBAK, COL6A6, OR14C36, ATP13A1, DYNC1H1, GAS1, RIPPLY2, OR6C75, OR4A15, GNAO1, TECRL, ANKRD6, UBXN7, SHROOM4, NPAP1, OR2M2, APPBP2, TEX50, DRD5, DMGDH, TMEM132D, CDC42EP1, KIAA1549L, RYR2, PPP1R18, MCF2, ADAM19, ZSCAN5A, RET, ARMC6, SPATA31A1, KIFBP, SI, KHDC1, LONRF3, FUNDC2, ACIN1, POP1, SEC16A, HCRTR1, UNC79, KRTAP23-1, GDAP2, OTOF, OR51E1, FBXO40, ABLIM2, CNGA1, PDK1, GRIK3, ALDH9A1, ASPNAT, NLRP5, CHIC2, STAB2, ZNF536, GRIK4, LUZP1, SLC9A6, USP29, HSPB8, GCFC2, SLC46A3, CTAGE15, DNMT3A, PCDHB15, IGSF3, CCDC47, FAM171B, AQR, PKNOX2, FGGY, CXCL5, TRPM2, SALL1, LYNX1, FCRLA, NLRP7, SUV39H1, F13A1, NPIPA1, ADAMTS19, MYBBP1A, DOP1B, CCDC136, CSMD2, EFHC2, GIPC2, SPATA18, CSH1, CDH16, SYCP2L, HP1BP3, OR10A2, SBNO1, SAP130, KIR2DS4, TAAR2, ACTA1, JMJD1C, RNF212B, FLRT2, ACTR3C, AKAP4, SLC35D3, ATRX, RGPD4, EMILIN2, CELA2B, SEMA5A, ATG2A, PDE4A, LHX6, TBX18, MAGI1, FMR1, USH2A, OR6Q1, ZNF34, GLT6D1, TASL, RPS6KA4, PLXNA3, KIRREL3, UBE2D1, NPL, FGB, PHF8, FRG2, TSPAN12, LRBA, CPS1, BPIFB4, TLR7, DPEP3, HSP90B1, TMPRSS9, GZMH, IPO13, TMEM255A, ADGRV1, MYH8, ANKRD36C, KIFAP3, TCN1, CDH9, TMEM145, CUBN, ADCY3, FLG, PKD1L2, GRIPAP1, PLA2G2F, VPS16, OR11L1, DEFB118, KCNAB1, OPHN1, GDA, CRYGB, HPX, F9, WDFY3, NOL11, TRHDE, ANKRD60, OR4D10, SNIP1, TSBP1, ARHGAP40, KAZN, GSTA2, MAFK, PSMF1, POMT1, CAMK2G, AHCY, GLS, PTPRO, SRD5A3, TIMCC, ATL2, PHLDB3, CCDC180, GYG2, AHNAK2, PROP1, NAGK, IL36G, SIRPG, NKX2-4, HUWE1, CWF19L2, EPHA3, TMEM200A, TSGA10, ITPR3, CA13, COL6A5, CEACAM7, NKX6-1, PLA2G4A, PNMA2, CREBBP, CCDC181, SLC5A5, FLT3, ADCY4, KY, OR4X1, INTS6L, SLC8A3, ERC1, HAND2, CIT, ZSCAN18, FBN2, NR0B1, OR1G1, ALDH6A1, PRR23B, GPC5, PLXNA2, SNAP91, OBSCN, LYST, CPNE8, ZNF347, DMD, PKHD1L1, MBTPS2, AACS, WLS, COL4A4, PCDH18, OR13C8, RIPPLY1, AQP12B, PTEN, C6, ME1, TTBK2, PCDHA2, SYNCRIP, NT5C1A, ITGA4, ZMYM3, LCN1, CYP11B2, MUC17, EXT2, ATP6V1G3, ATP2B2, ATPAF1, ASB18, ADAP1, SCEL, DNA2, TTK, CNGA3, MAGI3, ANO7, MXRA5, VWA7, MAP3K7CL, CALR3, GALNTL6, STAT5B, MBD5, KALRN, DCAF8, SP110, CHST10, TP53, FOXR2, DCAF8L1, FGD5, PHEX, KIAA0319, MOCS1, NEUROD4, PITPNC1, KCNA2, PXDNL, PPARD, STK10, ZC3H12B, SIGLEC5, DRD1, PRTG, TRAPPC12, MAP3K15, ECT2, AAK1, LMO7, GPATCH2, ALDH5A1, FBXO21, SDK1, NBPF6, PPP2R2C, DDX28, GOLGA6L4, UHRF1, NHS, ZDBF2, NFKBIE, ZNF449, LRTM3, IFI30, HHLA1, NRXN3, MACO1, RIF1, TBC1D8B, PAPOLA, LIN28B, ERC2, PRDM14, SUPT6H, NRXN2, LOXHD1, MAMLD1, MYH10, ZNF317, CYBA, GPRC5C, DENND2A, PRKD1, COL9A1, EPHA7, SENP1, EEF1A1, OTOGL, FCER1A, TOM1, COL27A1, TENT4A, TTN, MED12L, CAD, PRRT4, ACAD11, WT1, SYT8, MVB12A, KIRREL2, WDR13, CACNA1H, RPSA, NPY5R, PCDHA10, EYS, ZC3H13, NPC1L1, ANO3, RORB, CGB5, SAMHD1, GPR55, MASTL, OR1C1, SDK2, RASGRP2, ANKRD31, AHDC1, PDE4DIP, CEP85L, CD99L2, CCNG2, ZNF470, GPRC6A, GOLGA6L2, FCGBP, H4C12, ILRUN, TNFAIP6, CMYA5, FNDC5, PABPC3, DCANP1, SLC16A12, RIMS4, PCDHB10, CWH43, CHD6, STXBP5, C5orf22, COL4A5, DST, SHISA3, RLF, PTK6, CATSPER1, IL17RA, KCNA1, ECM2, TTLL10, BBS7, AKAP13, UTP6, GUCA1C, PARPBP, ANKRD30B, PRPF40B, ROPN1L, PLXNB2, SPEF2, USP32, OPN1LW, DDX11, SEC61A2, CD19, AMER1, TMEM47, LRPPRC, OPRPN, PAM, USP48, ACSL6, COL22A1, TUBB2A, ACSM2B, LGMN, CNBD2, ROS1, GBE1, BHLHE41, IL1RAPL1, FUT6, SYNE3, B3GALT5, NEK10, FARS2, PDZD2, NBPF26, MUC16, NDUFS2, KIAA1755, PCBP3, SLC25A3, CCL25, LPIN1, KIF7, BRINP3, PTPRZ1, EEIG1, TMPRSS11F, NOS1, KAT6A, SAMD9, DNAH8, TAOK1, CEP128, TOP3B, CNTNAP5, A2ML1, RBMX, DAAM1, APOB, PLXNA4, FGL2, TRAM1, GAB1, DYSF, TNN, EDA2R, PRMT2IP, C8orf34, UNC5D, OR4C3, RAP1GAP, GLP2R, GRAMD1C, FGD1, ARID4A, NYAP2, KLHL1, LRRK2, TMEM215, TTC7A, SLC7A3, TNR, CORIN, VCX3A, CCDC39, L1CAM, KIAA2013, PBOV1, COL21A1, F13B, MTCL3, ZNF407, ZNF382, ZFP92, ADAM18, PIP5K1C, TRMT2B, WDR45, TENM2, SLC6A19, DAB2IP, APLNR, MUC19, SLCO2B1, ZIC4, ARMC8, EML6, ATF7IP2, LRRC4, OR2M7, KIF5A, SYMPK, TENM1, ZNF611, EMD, ZNF341, SLC23A2, LALBA, LGR5, IHH, H2BW1, PGK1, CDK5RAP3, CD276, SPTA1, NTRK2, ZPLD1, ARHGEF9, ABCB1, OR2M3, FSIP2, UBQLN2, DSC3, MED12, DNAJB6, FOXD4L5, PDE2A, PRSS56, SNTG2, CTNNA2, PEX11G, ABCB11, SPATA33, PRRX1, KSR1, SMPD4, DCAF4L2, PEG10, GIMAP4, CBY2, ZMIZ1, HGFAC, ABTB1, MAGEC1, GRIA2, STAG2, FBXO42, ADI1, CCR5, CCAR1, AKR1C4, MYBPC3, LCORL, ATOSA, SEC14L2, ALPK2, LRP1, NFASC, SPATA16, HOXB1, FLNC, HAMP, LIPM, ADGRD1, FGF6, ASIC5, ZFR2, ITGA8, TLK1, PTGER3, PCDHB9, ZMYND11, MRGPRE, SLC2A3, TDG, MAST4, OR5M8, PCDHB13, DEFB131A, VAV1, YAF2, DGKG, PIKFYVE, NSD2, TNIK, TCAF2, SAFB, TENM3, SH3KBP1, VIPAS39, PEX13, FAM9A, LMAN1L, ATP8B4, HCN1, PRB3, ZBTB20, POLD1, EFCAB8, SLC44A2, SLITRK2, PSG8, PDCD4, METTL13, HSP90AA1, ATN1, NOC4L, IGSF21, MTMR1, RALGAPA2, HCN3, TYW1B, OR2C3, ANKAR, RPS6KA1, BLTP1, PCDH7, CCL1, PTP4A1, PKD1L3, FOXD4L6, MAGEH1, GLB1L2, ASNS, PPP1R1A, SIM2, PCDH12, DOCK9, GATA2, TRIM26, CATSPERD, SPIRE1, HHAT, RNASET2, ERBIN, LTBP4, NRAP, ARRDC1, ZAN, NLRP8, AKT1S1, ZIC2, RTL3, KCNH7, SURF2, SPATA2L, STAT1, FBLN2, EGFLAM, ADAMTS20, ABCA13, RMI1, SYNE1, IWS1, SLC9A4, QKI, CCDC150, TOX2, TBC1D3B, SSBP2, SALL3, MPO, ITIH6, HOXA3, SART1, RTL5, PCDH15, TCF4, TFPT, SGSM2, RGN, HDAC6, ACTR5, HTR4, CACNA1F, TAF1, CNTN4, MS4A4A, TCF24, SLC9A2, LY9, GOLGA6B, SEMA4C, SLC4A4, KCNH5, SPIN2B, CFAP99, LIPI, KCNG1, ARX, ULK2, NPIPB15, ECSCR, LCP1, HPS6, CFAP61, ABCG2, TRPV5, FAM133A, CACNA1D, TPSG1, NPIPB9, TNFAIP3, MAN2B1, SEMA4G, ARHGEF4, THOP1, DOK2, MAGI2, VIT, SLC39A8, SLC25A31, KRT82, FAM135B, GAREM2, MORF4L2, KDM7A, C8orf48, MALRD1, FAM186A, TAOK2, FOXK1, KCNH8, EDEM3, MKNK2, PEG3, BRCA2, XIAP, ST6GALNAC5, TRDMT1, MRPL10, RERGL, DYNC1I1, TBCK, OR5A1, NETO1, DDX5, ADGRA2, MAGEE2, HPS3, ARFGEF1, CAMKK1, GABRE, FMN2, AHNAK, RP1L1, LRCH3, HIVEP2, AGXT, ACTN1, OR5AC2, ZNF521, TCEAL6, RELN, SASH1, CNTNAP3B, CA10, SIMC1, NHSL2, R3HDML, COL25A1, SLC4A3, MASP1, PKHD1, TPTE2, UNC13B, MGST2, RAB4B, LRP1B, TEP1, PCDHB4, ZCCHC12, GDNF, DCSTAMP, LILRA2, SASH3, LYLDT1, LHCGR, AGRN, GPR161, TMEM268, KDM4D, SLC22A15, PADI1, SEC16B, INSL3, CHCT1, FRMPD1, SLCO4A1, CDK5RAP1, LAMP2, ZMYND8, COL18A1, CCDC7, GBP7, AMER2, PRIMA1, MACF1, RTN4, ANK2, FOXD3, OVOL1, ZNF362, BCOR, SLC30A5, PRRC2B, KCNC2, KIAA0825, NEXMIF, ZNRF3, CNNM4, WIZ, NLRP6, SLCO1B1, OR2L8, TWNK, PCDHA4, MAGED1, ESPN, DRD3, PIP4P2, UGT2A3, NLRP2, SLC24A4, SORBS1, PDE8B, COL1A2, CACNA1E, KIF26A, NLRP3, LRFN5, ZNF331, TRO, ZFPM2, CARM1, VASH2, TCF15, PTPN13, GPSM1, FANCB, LONP1, CDH23, BNC2
